Paper: PMC8861971
Gene lists read by software from the paper's tables and supplementary files (Rummagene). Names were converted to human gene symbols, whatever the organism studied; row order is not kept.

Column: mmc3.xlsx-Regulator_Activities_RNAseq-Unnamed_0
Caption: See also Figure S3 and **Table S2**  Table S2. Exploratory analytic information, related to Figures 3, 4, and 5Includes oligonucleotides used (DIDA-Seq); TMB calculated and number of neoepitopes identified; list of neoepitopes identified with predicted binding to MHC alleles; gene set variation analysis scores of MSigDB databases (RNAseq); transcriptional regulator activity scores (RNAseq); pathway signature analysis scores (RPPA); pathway signature analysis weights (RPPA); antibodies used (Intracellular Signaling Protein Panel); antibody information and staining order for panels focused on lymphoid, myeloid, functional, and combined (discovery, mIHC); cell type identification (mIHC); and antibodies used (CycIF)
Genes (763): TBL1X, TNRC6B, HSPA5, MAX, JUNB, COL18A1, ERCC2, FOXO3, CBR1, PRDX4, NLRP3, CDK9, ATF6, GNAQ, BAG1, CCNT1, NQO1, CTDP1, MAP2K3, SNW1, MED4, ETV4, PSEN2, TRPV1, PROM1, KAT5, S1PR1, CLOCK, NR1D1, MAP2K1, NF1, DVL3, PGR, ZBTB14, CASP8, ARAF, STAT5A, TNFSF10, E4F1, AR, ODC1, SOX2, CD3D, CDH2, MED15, AGO1, PBX1, RXRB, MED6, SFTPA2, NFATC4, GTF2H3, CDK7, RASSF1, FOSL1, NMNAT1, RAD51D, IL2RA, MAF, MAP2K6, TYK2, DNMT3B, PTGS1, PTK2B, E2F6, GTF2H1, PIM1, NDFIP1, CD86, PTGDS, NLRC5, NCOA6, MT1A, FSCN1, SP4, NR1H3, PPP2CA, ATF4, PRMT1, TGFB1I1, NCF2, NRF1, KITLG, GATA2, MITF, ZHX2, TBL1XR1, ENO1, PTHLH, SUPT5H, SUMO1, MAPK1, FOS, SOD1, RAD23B, TCF4, GTF3A, BRAF, CUX1, AGO4, POSTN, TRIM28, PIK3R1, JAK3, TFAP2C, HSF2, SMAD2, RORA, EZR, BMF, TEK, PIK3CA, FANCD2, CHUK, SQSTM1, MAPKAPK2, SMARCD3, CSK, TXNIP, NR1H2, SLC20A1, SOX5, BIRC5, MAL, ATF1, KLF4, ATR, F7, NFYA, GSN, IL6ST, IRAK4, PML, STAT2, CXCL1, CDK12, AREG, EPOR, SF1, ING4, KDR, GATA4, NELFB, EP400, CDKN1A, SP3, CYP27B1, AHR, KDM4B, ZBTB17, BECN1, RARA, MED18, STAT6, CES1, NFATC1, TEF, MOV10, IL6, SEMA4A, VHL, IL18, CAT, HDAC1, BMAL1, APEX1, ALOX15, PPARG, NELFCD, SKI, NPAS2, TLE5, GHRL, CITED2, CBL, JUND, DUSP1, ATF3, RAI1, PTPN6, CHEK1, PPP2R1A, FGF10, PTGS2, NOX4, PCBP4, MEIS1, IRF4, MAZ, PTMA, TCEA1, ZNF385A, EGR2, GSTO1, SRSF3, HSPA1B, CCS, CHRNA5, ARRB2, SMARCB1, FOXC1, RNF128, ATF2, DCP2, LCN2, YES1, SLC46A1, RNASEL, IGF1, ELL, ZEB1, SRSF2, CDK6, BID, GSK3B, TRIM33, RPS6KB1, NCOA4, MED27, EGR3, CAV1, FOXD1, CREB1, CTNND1, DNMT3A, UBP1, RELA, HSD11B1, TYMP, EGR1, JDP2, NCOA3, MED12, ZIC1, IFNAR1, SLC38A2, FOXM1, BCL6, PTK2, FN1, TNFAIP3, ARNT, PARG, FANCI, RB1, TGS1, TNRC6A, CDK4, MYCBP, HSPA1A, MAPK14, MAPK7, E2F1, SIRT1, ATM, ATP7B, SLC39A8, IGF2, NOTCH1, ALDH2, CEBPB, TP53, TLR2, PLXND1, HEY1, ELOB, TRAF6, RAC1, SP1, TNFRSF10B, CD247, CDC5L, SMAD1, KIT, KLF12, EP300, MED29, MED13L, CD3G, HNRNPA1, FAM120B, IL27RA, IL1B, MAPK12, RB1CC1, MED1, NFE2L1, HRH2, BACH1, HBP1, MAPK9, TCF7L1, PRKCZ, RNF34, PIN1, TNIK, MIF, MED31, CYLD, GLO1, NFATC2, ANXA1, CCNC, TADA2B, ABCB6, RBPJ, PRKN, SRSF1, IRF2, HOMER3, RUNX1, SOD2, RXRA, PKN3, CDKN2A, PRKACA, FGF7, MFGE8, DDAH1, PTGES, PRKCD, C5, SERPINB5, SUPT4H1, ZFPM1, RELB, IKBKB, MYD88, NPM1, HDAC4, CTNNB1, MYCN, ZMYND8, RARB, JAK2, HELZ2, PARP1, MME, FHL2, PLCG1, HOXA9, WNT5A, ENTPD1, SETD7, AGO3, EGLN1, ERCC3, NQO2, CDH1, MED10, IRF8, NFIL3, VDR, NTS, MED16, ELOA, STAT5B, HRAS, EN1, TRAF4, GATA3, SREBF2, CXCL8, JUN, RBBP8, HGF, EIF2AK3, SPHK2, HMOX1, HMGA1, E2F8, GLI3, CD2, PLK1, CARM1, EGFR, TRRAP, NUPR1, ADIRF, FOXA1, CRTC2, F2RL1, PAX6, HPX, EIF2AK2, POLR2B, MED17, IRF3, MAMLD1, STAM2, EXOSC4, AIM2, TP63, FLT1, CCL2, CYBA, SPI1, TEAD1, G3BP1, NCOR1, CCL5, EXOSC5, CXCR4, MECOM, NFKB1, MAML3, TNRC6C, ETFA, RBL1, AGO2, EXOSC8, HLA-DRB1, HIPK2, CXCL12, CREB3L1, CASP3, ABCB1, NR2F2, NRIP1, MAPK3, NELFE, TFCP2, HBEGF, MYB, MTOR, PINK1, MED9, MED19, GPER1, ZBTB18, IRAK1, GREM1, IL12RB2, CYP26A1, CEBPZ, REL, JAK1, HDAC5, POLR2L, NDRG1, MAP4K4, GABPB1, TXN, POU2F1, DDIT3, STAT1, ZNF467, CREBBP, CREM, SRC, KDM5B, ELOC, STK11, E2F5, RAF1, KCNMA1, MAT2B, MED8, EXOSC3, P2RY6, IL2RB, AGT, KEAP1, PRKCB, GTF2A2, HSF1, HLA-DRA, ELF2, FOXI1, ERBB4, POLR2C, PAX8, SFRP2, RASSF5, REST, APP, RARG, MED25, FOSL2, PER2, IL1RN, NOTCH2, RPTOR, HOXA5, FOXA3, DHFR, ATG7, FYN, SRF, NOC2L, XBP1, YY1, CD3E, FOXO4, ERF, IRF7, TRIB3, SMPD1, MYC, CD4, ELF1, GSTM1, MACROH2A1, SREBF1, ICAM1, NFKBIA, BCL2L1, KAT2A, ATF5, IFNAR2, EBF1, CRTC3, IGF1R, LGALS1, ANGPT2, MAML1, EXOSC9, CRTC1, GTF2H2, STAM, MED11, SMARCA4, SIRT7, CCNK, NRG1, TRAP1, LEF1, EXOSC7, SMAD4, GPX4, MEN1, RBL2, DDB2, KRAS, F3, BRCA1, HIF1A, NCOR2, IKZF3, BPTF, CYP3A5, TCF12, PRKAA2, PDK4, CD44, FOXJ2, FABP4, SLC39A6, GTF2F1, LY96, USP46, RFX6, ATG5, PLD2, EDN1, CCND1, MED23, PPARA, MED20, E2F7, ETS2, GTF2H5, RFX1, NFYB, TBP, RCOR1, TLR3, LRIG1, HES1, SSRP1, GBA1, NCOA2, CCNH, CYP2D6, BCAR1, TLR4, SESN2, PCBP1, CCN1, MED28, CLEC4E, HDAC7, ELK1, POLR2D, ESR1, MED13, MED30, GTF2F2, MTF1, NFAT5, MAP2K4, CFTR, TGFA, TGFB1, TNFSF11, CD28, MNAT1, KLF5, ERN1, CD14, RYR1, EIF2A, STAT4, EXOSC1, CSF1, PARN, MTA1, TCF7L2, KAT2B, TGFB3, PER1, FBXO6, POLR2F, POLR2K, MTSS1, BRD4, TCF3, S100B, KHSRP, POLR2I, CYP2E1, RHOA, CDC25C, GABPB2, NFYC, DBP, DKK1, ETV7, PSEN1, E2F4, CSE1L, MDC1, HLF, IL33, CDK19, TES, HDAC2, TFAP4, THPO, MLST8, CAMP, HMGB1, SMAD5, FXN, DDIT4, MAML2, ZNF423, ERBB2, TFDP2, MED22, PA2G4, ERCC6, NELFA, PNCK, EPAS1, NFE2L2, MRTFA, CRY1, MDM2, PLAUR, PRKCE, NRAS, PTEN, TGIF1, TLE1, HDAC3, CBFA2T3, MSX1, PKM, SUPT16H, ITGB2, TAF9, IL24, MUC1, FOXP3, COMMD1, CTBP1, XPA, MAPK8, DICER1, MEF2C, HDAC6, NCOA1, ZIC2, PDGFB, MED14, CHD9, BLVRA, SELENOH, PRKAA1, USF2, NR3C1, PLD1, BMP6, ETS1, BCL2, IL2RG, MEF2D, SMAD3, POLR2A, MDM4, LMO2, ESRRA, RECK, YAP1, NFATC3, POLR2G, MAP2K7, EIF4E, TFDP1, NOD2, MGAT5, THRAP3, DIS3, CCNT2, CRY2, CYP4Z1, CA9, RUNX2, SPHK1, MED7, POLR2E, PPARD, POLR2J, IL12RB1, EREG, IRF1, EIF2S1, MT2A, WRN, SIRT3, LCK, PDGFA, REPIN1, PRDX2, RREB1, VEGFC, SOX9, SIN3A, MED21, ELAVL1, ILK, PDE4A, TGFB2, TCF7, DPP3, HNRNPD, SMARCA2, EXOSC2, MED24, CDK8, AKT1, EZH2, VEGFA, PRDM1, EGF, E2F3, TNFAIP6, GTF2H4, ZNF638, STAT3, POLR2H, TFAP2A

Column: mmc3.xlsx-Antibodies_CycIF-Biomarker
Genes (14): KRT8, CD8A, CD68, EGFR, KRT14, PCNA, KRT5, PECAM1, PTPRC, KRT19, ERBB2, CD4, KRT7, CD44
